Paper: PMC11113257
Source: Rummagene, which extracts columns of genes from supplementary tables. Genes are given as human symbols even where the study used another organism, and not in the table's order.

Column: ACEL-23-e14111.nxml-TABLE_1-HGNC_symbol
Genes (27): MYEF2, PDCD1LG2, SPP1, PTPN22, P3H2, ARG2, LCP1, HS3ST3A1, MMP3, ARHGAP11B, SLC26A4, RTL9, P4HA3, RAB3IP, GALNT6, EXTL3, COL10A1, TSPAN13, PDE4D, ADAMTS6, PLOD2, PDK3, MMP1, LPAR3, MPP4, GPR39, MMP10

Column: ACEL-23-e14111.nxml-TABLE_2-HGNC_symbol
Genes (17): ELFN1, FAM43A, CD34, FGD4, DCN, BRINP1, PPARGC1A, KCNS2, NYNRIN, TMEM35A, SFXN1, TAFA5, PODN, KIT, TSPAN11, MAPT, PTGIS

Column: ACEL-23-e14111-s005.docx-2-HGNC__symbol
Genes (15): OSR2, NTRK2, PRSS27, GDF15, VWA1, CD36, TMEM255A, PIK3R2, FXYD1, EPHB6, VWCE, ADAMDEC1, ACAN, BST2, KLHL30

Column: ACEL-23-e14111-s005.docx-3-HGNC__symbol
Genes (18): CXADR, AMY2A, CXCL11, TICAM2, CFAP45, FBXW10, VWF, UCN2, FMC1-LUC7L2, CITED4, RSAD2, OASL, CCDC81, DNAJC12, NEDD8-MDP1, TVP23C-CDRT4, MRPS24, ARPIN-AP3S2

Column: ACEL-23-e14111-s005.docx-4-HGNC__symbol
Genes (30): CELF6, TACR3, IGF1, SHC2, HTR2B, ENTPD3, CCDC17, CFAP206, SLC16A14, PTH1R, PDE1A, ATAD3C, ADCY5, NXNL2, PMEL, ZNF564, EGFL8, CHL1, SFRP4, CATSPER1, MSL3B, MPP7, TMEM176A, PRKCZ, TRIM59, ACSL5, TMEM176B, CENPS-CORT, CARD9, ADH7
